Gene lists read by software from the paper's tables and supplementary files (Rummagene). Names were converted to human gene symbols, whatever the organism studied; row order is not kept.

Genes (728): RMI1, RND3, YWHAG, ROCK2, BICD2, ASH1L, RAC1, ZDHHC18, PLPP6, TFAP2A, PPFIBP1, CORO1C, PUM2, CLIC4, HSPA13, ZNF697, ELAVL2, GUCY1A1, HNRNPD, KLF9, BAZ2B, TAF4, NR5A2, NCOA3, STARD13, CLASP1, AP1S2, JCAD, KRAS, FUBP3, ANKH, TSC22D2, SLC14A1, KLF13, AMFR, KDR, BRWD1, HAPSTR1, MIEF1, TTC5, IP6K1, TRAPPC14, MGAT3, FHOD1, ELF2, BAP1, NGEF, SCOC, PAK6, NFASC, MAP3K5, PLEKHA6, MXD4, NOTCH1, THAP1, HOOK1, PTPN11, CLASP2, PRDM16, PISD, MEX3C, PMAIP1, MYT1, APLP2, FOXP1, NDN, ZDHHC17, RIPK2, DDX3X, NPTX1, EVI5, SINHCAF, TRIO, RIC1, TSC22D1, CDYL, NFIB, TTC33, CNN3, TEAD1, MPRIP, ARL3, GABBR2, CNOT6, AFF1, MMP16, IER5, NOG, PHLDB1, SLC39A14, NAPB, FAM219A, UBE2D1, RTF1, TIMP2, MSL2, PPP2R5E, CHD1, ZEB2, SMARCAD1, NUFIP2, NUMB, CECR2, PRKAR2B, WDR82, CFL2, ARIH2, RANBP10, CNTN4, ARL2BP, TENT5C, CBL, PTPN21, MED13, RNF169, PKD1, RAPGEF2, MCFD2, DNAJC5, PRKCA, ORMDL3, CCDC117, GPR107, ENTPD1, LPIN1, NFYA, CCDC82, SH3GL1, SYS1, TLN1, SLC2A3, SLC38A2, ONECUT2, SLC16A2, ERI1, TRIM62, MEF2D, ASAP1, CELF2, RABEP1, TUBB3, SCD, NUDT4, SULF1, RDH10, TRIM33, SLC6A6, PAG1, DDIT4L, EPS8, DCDC2, MARCKS, IGF2R, NLGN4X, PCNX1, DIXDC1, TMEFF2, ERBB4, TLN2, EIF2S1, ARID4B, VASH2, PHTF2, DNMT3B, BNC2, TBP, WBP1L, ADCY9, SESN1, MCC, RANBP9, FIGN, CDK2, UBE2I, OCLN, TCAIM, WIPF1, ATL2, ATXN1, HSPA9, NTF3, OSBPL11, ITSN2, PARD6B, FREM2, NEDD1, CTBP2, YWHAB, FBXW7, ZNF292, TMEM170B, TBL1XR1, ACVR2A, FUBP1, MAP4K3, SUZ12, ZFPM2, GJC1, S100PBP, FAT3, CTNND2, FAM8A1, DPY19L1, AUTS2, SIK2, CNOT8, CTDSPL2, AFF4, TFEC, SSH2, USP47, USF3, TRAPPC8, CDC14B, MATR3, ATP11B, MAP4K4, GXYLT1, MAPK1IP1L, PIP4K2A, SLC38A4, EFNA1, CPED1, CNOT4, JAG2, LRP1B, SLC1A2, FSTL1, NDST1, AAK1, CSNK1G3, AMOTL2, SYVN1, RNMT, LRIG1, TCF4, EIF5B, PSIP1, PBX3, PPP1R10, TUBB, TAFA5, ADD3, PKIA, ZNF652, ZNF148, LATS2, CNST, ELOC, PHC3, SYNJ1, PPP1R12B, NEGR1, YME1L1, CDR2, ARHGEF17, BAG6, RHOT1, YPEL2, INTS6, PLPP3, FNBP4, SMARCD1, SDC2, ATAD2B, SYT1, ARHGDIA, CDK19, VEGFA, ZNF711, SRP72, MYLK, CRHBP, DLC1, WASF1, TMEM245, SEMA3F, DOT1L, CLIP1, BMI1, FRS2, FOXK1, SCAMP1, HEG1, FAM76B, CAB39, UGCG, BACH2, GPATCH8, FLT1, PPP1R9A, KMT2E, OSR1, TENT4B, PIKFYVE, RECK, CEP41, USP31, DLGAP2, BLTP3A, SNAPC1, HIPK2, CYRIB, CCNE2, GLCCI1, REEP1, SLC4A7, DCAF7, FRMD4B, EPS15, YWHAQ, SLF2, GTF2E1, GNPDA1, HCCS, KCMF1, SGCE, PTBP1, PAK5, ANGEL2, LYSMD3, SERINC1, MAPRE1, LHFPL6, ERLIN1, FAM107B, PRRC2C, PTCH1, NBR1, INTS8, TARDBP, ZNF423, NCOA7, CASR, SMURF1, PDPK1, CBX4, ERRFI1, CNKSR3, G6PC1, RAB21, CDKN1B, GIT2, GATA2, ATRX, IKBKB, JUN, RAB23, MSN, CACUL1, ELL, PRKAB1, ZEB1, GALNT2, DMD, PHACTR3, EDEM3, PFDN4, KLF3, GARRE1, MBOAT2, TJP1, ZNF532, GPR146, ATP11C, RPS6KA2, RAB8B, CGGBP1, NCOA2, CACNA1C, PRR3, PALM2AKAP2, ADRB2, FRMD6, VEZF1, ESRRG, PLXNA2, TMEM70, PTPN12, GEM, KMT2C, SPTSSA, LAMC1, HOXA5, CHMP5, SH3PXD2A, SORT1, FYN, SPAST, EGR3, OXR1, CALHM1, RPS6KA3, KANK1, CRTAP, JADE3, BCL2, ST3GAL2, DTNA, ELL2, CDH6, WASF3, CREB5, GLI3, PDE7B, RBM12B, ZNF236, LPAR1, GOLGA1, KDM7A, GSE1, C22orf39, CDK17, LRP4, IGSF3, SRRM4, HS2ST1, PPP1R18, ESRP1, RPS6KB1, CASZ1, PCDH19, HNRNPU, PIN1, KLHL3, SRSF1, FNDC3B, ZNF362, ACTR1A, FGD1, PRKACB, SNAP25, PRKAB2, KLF4, EGLN1, POLR1F, CEP350, ANKRD28, CDR2L, ZNF395, TBC1D22B, GATA4, SNX30, VLDLR, LEPR, AHNAK, TMCC1, R3HDM2, SIRAL1, KBTBD6, SLC5A3, DCAF5, SPRYD4, WDR45B, IKZF2, RELN, PDS5B, LRRC8A, REV1, NR2C2, SNX16, ANLN, UBA6, BAG5, PRDM1, DACH1, HNF1B, DDIT4, CALU, TMEM33, PIP4K2B, CRKL, MTUS1, CREBBP, KATNAL1, SEMA6D, DNAJB5, MLEC, ETS1, NCAM1, HDAC4, RBFOX2, DNAJB9, ZMYM4, RHOA, ADCY2, WDR91, ULK2, KANK2, CNEP1R1, PELI2, PCLAF, ZFAND6, ZC3H4, CACHD1, WWC3, CILK1, PRKAR1A, AGFG1, NEDD4L, SEC23A, ST6GALNAC5, XIAP, PI4KB, UBE2R2, BTF3L4, PAIP2, PHF21A, ACVR2B, ABAT, EFNB2, UBE2W, PLXNA4, SURF4, E2F3, CHST2, SRF, SLC6A17, HPS5, LYPLA2, RNF2, NECTIN1, ANKRD52, SLC23A2, PTP4A1, NCOR2, MAF, WAPL, MAMDC2, FAM120C, ATMIN, PPP2R2C, DUSP1, SNTB2, ARHGAP26, FBXO33, GREM2, NUP153, ETV5, CDH11, PPP2CA, GOLM2, ARHGAP19, C6orf62, SCHIP1, AKT2, NEO1, SOCS6, HMBOX1, RAB18, MYCN, AMBRA1, ZFHX4, MKLN1, SLC12A5, NPC1, DZIP1, CDK12, APPL1, MGAT2, MIER1, PPP2R5C, MRPS25, USP25, MEST, SP1, GATAD2B, LY75, BCL11B, ZC3H6, IPO8, CHD2, MMD, NIN, COL4A3, PPP1CB, ACVR1C, FEZ2, LMO7, ADAMTS3, SMAD2, FRMD4A, RAB11FIP2, ZCCHC14, XKR8, FBXL16, COPS8, DGKA, HS3ST1, KCNQ4, FLI1, CHN2, CASKIN1, CYP1B1, MAP2, CARF, ARGLU1, TAF12, ASF1A, SYDE1, JAZF1, PLS3, SHC1, FXR1, ARHGAP20, VASH1, PTEN, USP6NL, ADIPOR2, GLIS2, MTFR1, ETS2, DCUN1D4, MAP3K1, TBC1D12, KRT80, MMD2, MAFG, NREP, CCNJ, ARHGEF3, CCNYL1, FOXN2, PSPH, ABCA1, TMEM14A, EMP1, MARCHF6, IDS, CDK16, SMG8, MEX3D, ICA1L, TOB1, HMGB3, B3GALNT1, PHF21B, FXR2, LEMD3, KLHL14, PPM1F, FARP1, NRIP1, RBSN, PPM1B, LIN7B, BASP1, JKAMP, MARF1, MGA, ABCC9, CERS6, MED1, ZNF217, GAB1, SLC4A4, NAB1, PAN3, PDIK1L, FBXW11, BLCAP, PLCG1, DDX6, SENP5, CDON, SOX2, ZNF280C, SCN9A, INTS6L, ZBTB38, ACACA, LPIN2, TBK1, RGL1, PEAK1, GABPA, BDP1, MIB1, NRBF2, YOD1, HBS1L, DCBLD2, PPP4R2, RAB7A, OTUD4, VTI1A, GNAI3, PPFIA1, NOVA1, BCLAF3, PTGER2, TRMT9B, TMEM237, PLCL1, APOO, ZFAND5, PCMTD1, RAP2C, KBTBD8, SLTM, KDM4A, EIF2B5, PPP6R3, SCN5A, APAF1, SGIP1, OSTM1, EP300, SETD7, RIMS3, MYB, ABI2, CITED2, SCN3B, RIMKLB, MTF2, AFF3, ZBTB5, SMURF2, ELAVL4, KCTD15, ZCCHC24, UBE2B, KLF12, GPM6A, DOCK4, HLF, RNF5
Column: pone.0022508.s007.xls-Tissue_7A-miR-429tgts_TS

Genes (2160): FER, CADM2, ZNF260, MYB, SMAD5, LINGO2, PPP1CC, EIF4A2, KRTAP4-8, UQCRC2, SFXN2, SAP30L, SEPTIN8, YPEL4, MBNL1, MTF2, GARIN1B, RGS14, NUP153, CLIC4, ASB13, AKR1B1, COMMD4, PDIK1L, SUDS3, CNN3, FAM117A, HNRNPM, GPBP1, FCRL2, ATXN2, SEPHS1, CNTN3, SMAD4, ZNF248, RWDD3, CCM2, ADAM10, MEAK7, OSBP, IFI27, NUP88, TIPARP, FAM107A, PEA15, KREMEN1, MAX, RP1, RAE1, ZNF160, UTRN, FBXW8, KLF8, DIP2B, FGF7, ENTPD3, MYL6B, CAPZA2, MARCHF6, PRELID3B, BCL2L13, ATP10D, HIF1A, ZMYM1, RBM3, ZNF706, TCF7L2, NEGR1, POLA1, TRDN, SCRN1, EIF4EBP1, KATNAL2, SFXN1, SCAMP1, TAPT1, RTP1, DRC3, PTCD1, RELL1, KLF12, PLXDC2, SFMBT1, LHFPL3, CIB2, HPS1, PPM1K, TCP11L2, MMP19, HMGA2, ZC2HC1C, TTC7B, KIF5C, ZNF287, GATA4, RHPN1, LDLRAD3, GEMIN6, SPRR2B, TMPO, MYO5A, RNF135, AACS, SAMD8, LRRC8C, HPS5, ESCO1, PAPLN, TMEM260, NLGN4X, YLPM1, ARF4, ACP3, DVL2, NUDT11, IRX2, TRAPPC4, HERC1, MAPDA, EPHB1, NMT1, ARMC7, NEDD9, PTPRG, CNOT6, CXCL5, CACHD1, CCDC197, SRSF7, ZNF132, NDRG3, CXCL9, RAB12, DDX24, PRPF19, HTR7, MFAP3, DLG1, AKAP14, REPS2, RUVBL1, CMYA5, MAPK8IP3, CDK5RAP2, BNIP3L, COL7A1, HNRNPA1, ARHGEF12, ADCK1, SMAP2, YPEL2, BAZ1B, COX16, FAIM, PLAT, SPINK5, ST3GAL2, COX10, SYT15, TOMM5, EID1, ACTR8, PURG, AP4E1, CLEC5A, PCDH20, NCAM1, CYTH2, TARDBP, FZD5, DDAH1, HRH1, FMNL1, MRPL57, SNX5, BCL7A, MAGEF1, ZNF778, PRSS2, ERO1B, MYO3A, NUP214, SESN1, RFX5, RHOA, BCL10, TLCD5, PLK3, ZNF641, KLK3, UPB1, LDB3, REC8, ABCD4, CRIPT, ZFYVE26, TUSC3, LCP2, STAT5A, TWSG1, SAP18, ZNF618, ACAD10, PMP2, TESMIN, THEM5, SUFU, TPST1, TLL2, CAND1, PRCD, MEIS1, SLC26A1, KBTBD6, CRADD, KMT5B, MEIS2, GLIS3, GRPEL2, RPL17, GRSF1, LCN10, SF3A1, ZNRF2, PAH, TMEM178A, GATAD1, SPATA16, SLTM, SNCA, TENT5A, SLC22A3, RNF6, CCDC7, MRAS, CNGB3, NCOA7, ARFGAP3, ATPAF2, KRTAP8-1, RTTN, SYNE3, AMPD2, CPEB1, MAFB, SLC40A1, BABAM1, SSX3, SHE, NCF4, AP1S2, HSPA4, SLAIN1, CASP10, SYNE1, PELI1, RDH13, COG3, VPS16, AKAP11, NUP160, NSD3, GRIA2, SLC46A3, FZD3, ALKBH3, LAX1, PM20D1, HDX, SYNJ1, SCPEP1, THOC5, CNOT10, NR1D2, SLC2A3, NAT10, PRSS12, PRKD3, TMEM35A, ZNF382, TLR4, TAF9B, TMCO6, CCN6, NEK9, METAP2, SGK3, ANKRD16, SACK1A, ZZZ3, SLC25A30, NCSTN, MYH15, LINGO1, NDUFAF5, SLC22A23, DEF8, AMELX, CR2, SLC11A1, ZNF529, PROSER1, PAX9, CYP4F3, FAH, PIGK, TUBB, ARMH4, ELAPOR1, METTL21A, VEZT, ZNF322, ANKRD29, MTHFD2L, KMT2E, SMO, DACT3, GALNT11, RHOJ, NMRK1, FRMD6, SEC22C, CD28, C11orf21, TAFA2, ALCAM, ARHGAP44, MED22, CYB5R3, CD96, ZNF660, PCDH17, BRD7, KCNJ5, SLC35A1, RNF187, CNTLN, GLCCI1, APOD, NADK2, NSFL1C, DNPEP, ELOVL2, FAM89A, C2orf72, MAF, NOX4, DENND1A, CEP44, MKNK1, MAN1A1, RAP1A, IL1RAP, ATP11B, PFDN5, F13A1, IKBKB, PABIR1, RNF44, NAAA, PRPF38B, SRGAP1, PLAA, FAM171B, TERF1, ENTPD6, GAS2, FANCD2, PDXK, RNF43, MIER1, TSR2, IFNA17, LGR6, CLOCK, NLK, RABEP1, MUC1, ISCU, PARD6G, NKAPL, ASXL1, RAB39B, TOX4, GLUD2, TTLL5, LYSMD4, TMEM64, RNF185, FAM110B, TNS3, TRIM10, CDH6, PHF11, ORC6, SMIM15, YAP1, DMTF1, ITGA4, MMAA, TSLIG3A, RPS24, PPP1R1C, BBS4, C18orf32, MAP4K4, ATP6V1C1, GFM1, ZIC2, JADE3, PUS7L, SCMH1, IMMP2L, OLA1, ARL6IP5, STX7, PLEKHA1, PLEKHS1, DNHD1, PIP4P2, REG3G, PRSS16, DHRS3, STXBP1, PGCKA1, STXBP6, PRKACB, MRPL45, MIPOL1, JRK, CKAP5, KTN1, BMI1, STAP1, CRELD1, DYNC1LI2, TAPBPL, SETD5, PRKCI, TMEM18, NGEF, ANO4, ELAC1, SHPK, CDS2, FAM194C, ITGB3, NRG1, NXN, PHF14, COL21A1, ZSWIM8, SNCAIP, RAD51C, MAFK, RBM24, CAMKK1, ADPGK, PPM1E, ATRN, RGS1, ZNF280D, C10orf67, NUB1, FAM124A, SOS2, DOCK8, FBXO6, ING1, CCDC91, CEP68, CRYAB, ETFA, ANKAR, DOCK5, DZIP3, API5, STRN4, RRAGA, ABHD18, MACF1, ZSWIM6, N4BP2, C19orf44, MAGEL2, HOMEZ, KCNMA1, CHURC1, PATZ1, ARHGAP26, ZEB2, SNX27, EPHA3, UBR4, NFATC4, ATP8B2, FHAD1, AEBP1, RAB24, GOLGA8A, ZNF37A, FUT5, PRDM5, BACH2, MAT2A, HPRT1, ZCCHC4, TMEM192, NEK6, VEZF1, CTSZ, PPP1R8, IFT81, MARK4, MBTD1, NIPSNAP3B, DZIP1, MAST2, XPNPEP3, KRTAP4-11, OPN3, CLDN10, SGSM2, RRM1, CCN4, GNL3L, UBXN2B, NUMA1, ZNF343, REEP3, TP53BP2, BTN2A1, PMS1, RMND5B, LGALSL, TBX2, ZNF782, RIN3, RPL11, RBMX, FYTTD1, MGME1, NDUFAF7, ZNF292, XAF1, THUMPD1, RILPL1, PABPC1L, EME1, COPS7B, CD80, TMEM47, OASL, PIK3CA, TNS4, MLLT10, TUG1, RPL31, SLC16A2, PTPRS, OGT, TMEM43, TMCC1, ZMYND8, MCFD2, SH3KBP1, GABRE, SRRM1, PSMG4, POLR3E, P2RX4, TTK, CAV1, SLC37A3, EDN1, TMEM17, MED6, ACTG1, VPS50, CLIP4, HCLS1, PHF12, SVEP1, PIBF1, SPINK2, ARIH1, TSGA10, FNDC3A, LRRCC1, MORF4L2, SCRN2, NDFIP2, DAPP1, TIGD7, TNKS, NR4A3, COBL, CCDC57, FHDC1, TBL1XR1, CACNA1D, PMF1, TIMM23, ADH6, CYP4B1, STAMBP, HIRA, AP1S3, GPHN, WSB1, NR2F2, MPP7, LRFN1, NDC1, TMEM68, RPS27L, SRSF6, CFAP95, STK33, CYLC2, UBXN4, TOE1, GADL1, ITGAE, EMCN, AOAH, DAZAP1, PAN2, UGT3A1, HSP90AA1, FLT1, SMURF2, PAFAH1B2, ZNF280B, TMEM203, GUCY1B1, AFDN, NXT2, IL6ST, USP14, DLD, AMBRA1, CCDC148, PDCD6IP, TYSND1, EXOSC7, ALG10, VAMP7, MAPK1IP1L, AP3M2, EPB41L4A, PDE3B, GRIA3, DGKZ, CASP8, KMT2A, TIMMDC1, TMEM255A, PACRG, IVNS1ABP, ADRM1, PACSIN1, PLEKHB1, SLC60A1, IPO5, DIP2A, CAMK2D, CAPRIN2, SNPH, YWHAQ, IL18BP, PABPC3, SYF2, RAP2C, RTL9, PFKP, PCP4L1, CCDC142, CDH10, TRAF1, CDH19, CLCA2, ZNF609, PCMT1, HDAC9, SMARCD2, RPRD2, THSD4, EPHA4, HS3ST1, UBE2I, DMAC1, SCAMP2, CCDC40, RBL2, PIP5K1B, WWP2, METTL23, BAZ2B, AKAP6, DYRK1A, SH3D19, TNS1, GATAD2B, FANCI, CTNND2, TENT5C, INSIG1, GRAMD2B, CEP41, SERTAD4, PTGER3, UBE2L3, WFDC1, MYD88, SLCO4C1, ADAM9, SMIM43, CORO1C, UMPS, ZNF189, CCNA1, FAM174B, RALBP1, RUNX2, ARRDC2, NOLC1, ZNF7, RAD17, PPP6C, IMMT, CCSAP, ACVR1, S1PR1, PRPS1, ARID2, CDCA8, TM9SF3, ZNF583, CBLL2, FLRT3, PKNOX2, SNRPG, PDGFD, LTBP2, CFAP70, PIGH, TIMM10B, SEC24D, GSE1, TMEM170B, KATNAL1, RANBP6, PTHLH, FANCD2OS, DOCK4, GPX8, MFSD1, C6orf62, SLMAP, ZKSCAN1, AMFR, EGFR, TSPEAR, EFCAB5, ATP1A4, DNAJC25, BTRC, GNS, TLE2, CEP72, TMEM154, LRRC20, VKORC1L1, HNRNPUL2, PPFIBP1, CKS1B, ABI2, LYN, IFTAP, PLS1, SCRN3, UBXN2A, ORC3, STAT3, UBR1, TTC23, ZCCHC17, RASL11A, SUCLA2, MUC20, SEMA6D, RNF141, DECR1, VLDLR, HMGCR, PATJ, TRAPPC8, TANC1, MTMR14, ZNF800, PBLD, NRIP3, TMEM42, SNAP23, TLK2, NTF3, SELENOW, OXNAD1, CCL7, TREML4, USP49, VPS26A, FN1, FHIP1A, TMEM266, ZNF711, TUT4, CPS1, GLIPR2, DNM3, SLC5A1, FAT4, C5orf22, ADD3, MTUS1, PBX2, PRKCQ, RICTOR, SLC39A9, ZFP91, SRP19, SENP5, SS18, WDR26, EIF2B1, PALLD, USP3, ADAT1, PTBP2, POLR3F, C15orf40, AKTIP, WDR48, FRYL, MAGEE2, XPO4, CANX, PKP4, SNAP29, ARB2A, ALG2, PHF6, SLF2, ADAM28, ACOT11, PAPSS2, RNF157, TRAM1, PPM1B, AURKA, LONRF3, RDH10, HSPA12A, CEP57L1, ASTN1, NELFCD, KCTD16, ZDHHC15, LRRC41, C8orf33, RCOR1, BTN2A2, RAD50, ANK2, LIN52, U2AF1, AFF1, RNF145, MARVELD2, GTF2H4, MYLIP, MAPK6, RPL28, GANC, PANK3, BEX3, RNMT, TAF15, PRAMEF11, IQGAP3, RTN4R, EIF2B5, SNRPE, CAMKK2, CNOT2, ERRFI1, WDR45, NTS, TRIM14, ERC1, STXBP5, SNAPC3, MPPED1, ULK4, PPFIBP2, DDX3X, ASAH1, CNKSR1, TRAPPC13, JAK2, TVP23A, MTRR, PLEKHA8, DIP2C, CCDC33, DNAJC5, ZFYVE21, NCKAP1, ENOPH1, DONSON, RGS12, TRD, TRAPPC10, MCM5, NME4, OR7D2, GPATCH4, ATF1, TM2D3, ZNF557, ARHGEF4, MDFIC, TNPO1, GPD2, TIMELESS, HIRIP3, ARID4A, TLCD4, SERPINA5, ZNF304, ZNF511, ZMPSTE24, IDH2, MAP9, CORO2A, UBL3, ZEB1, AGGF1, FRAS1, BDP1, RBMS1, RASA1, USF3, NPEPPS, FUT8, PTGIS, ERAP2, ZFPM2, COL14A1, SP5, SPOCK1, FTSJ1, PCBP4, LAMTOR5, CD274, PSTK, BANK1, ING3, ANGEL1, CENPU, CACNA1S, SPOCK3, TRAF3IP3, MICAL3, DUSP11, FNDC5, ODAD4, ANK3, PLXNA4, PPP4R3A, LCOR, SORBS3, PARVA, AFG2B, KLHL32, TIMM9, TNS2, PPP2R5E, RBBP6, CCT6A, GPM6A, MFAP5, TUBGCP6, CLNS1A, CD300LB, KIF3B, GNAS, XRCC4, MASP1, YARS1, SIL1, MIGA1, GOLM2, ARPC1A, ADAMTS13, ZNF780A, PRMT2, EXOSC3, KGD4, PAFAH1B1, PRPF38A, HECTD2, BCL2L11, POMGNT1, DPPA4, PTS, LEPROT, POM121, CHD6, GORASP1, PTPN6, CCDC184, DNER, ZFP69, LMAN2L, EIF4B, FZD7, SMDT1, STXBP4, KLHDC8A, ERGIC3, ZNF365, CCL18, PIGO, IFITM1, TIMM50, DENND5B, UNC5B, SSTR1, WDR18, NARS1, TRAK2, NEDD4L, TUFT1, SLC25A29, HHAT, AKAP1, ATXN3, RPRM, CCDC66, CYLD, STX18, CEMIP, SNRPN, ZNF568, ERCC8, SOX6, SHF, BRD9, DOK3, SLFN5, MCTP2, SLC15A3, VCF1, PM20D2, KCNJ10, CLN5, RTF1, COG5, KRT1, GTF2I, DGKD, ZNF496, RANBP17, MBP, EXOC2, DSE, RETREG3, MAPK8, SLC30A9, PRR3, ARFIP1, LRRC38, CLIC6, JAG1, BTG2, PTPN12, PSMG3, DMC1, UPF2, PABPC1, BRK1, HMGCLL1, LGI2, GUCA1A, DNALI1, DMGDH, CEP95, GINS3, B3GLCT, LIMCH1, ROR2, EIF4H, ACACB, LYPD6, DDHD2, ARMH3, PHF20, ABAT, CARD8, HSDL2, NEK11, STMN1, TULP3, ZNF527, MYCN, PDS5B, ZNF445, STON1, HDAC8, MSX2, TMEM44, ELF4, PACS2, LYVE1, KRR1, SPSB1, GLRX3, MLLT1, GRIK2, EEF1AKMT3, MARCKS, ZC3H7A, PRNP, UNC5CL, PGS1, MKX, RHEX, LSM14A, DNAJB5, LRP3, SMARCA4, MRPL17, MARVELD3, VMP1, OPA1, NKAIN3, GRIN2C, FBXL17, SEC14L4, CPEB2, CTSC, ATAT1, EXOC8, NOX5, RFWD3, KIF9, CLEC4F, STRN3, THADA, RFX2, ZBTB18, GPAA1, RBP1, FLI1, SLC11A2, BTBD7, RNF4, CSGALNACT1, SIRT5, SNX18, SETBP1, DLGAP2, KIAA1328, EPHA5, TIGD1, SMARCE1, MCOLN2, FAM234A, YEATS2, KIAA1549L, HHEX, CEP120, NUDT7, TRIM33, RUNX1, USP28, SEC23A, METTL15, TM2D2, KLHL2, PTPRZ1, PTGFR, ELAVL1, KCND2, CSPP1, CSMD2, PCGF6, KLF6, ANXA4, ASB7, MTBP, FUBP1, ADRA2A, JAM2, AEBP2, TPD52L1, FABP3, ZNF250, PTGER2, VPS36, CCDC171, CACUL1, HIP1R, KCNIP4, VTA1, NDRG4, TTLL3, MPZL1, PQBP1, IREB2, EIF5A2, STK4, CAMLG, FGFR1OP2, CEP97, FADS3, ARL3, GPC6, TXNDC15, INPP4B, MCU, PNN, DLG2, USF2, GTF3A, DDX47, GNAI1, ASL, UQCRB, TAF7, GBP5, HOXD13, CDC14B, WNK1, SSR2, OPCML, TRIM45, TWIST1, NUDT10, CLP1, CLDN23, THAP10, CGRRF1, EHF, AGBL3, CEP128, PITX2, CSE1L, AIFM1, SPATA6L, PRKAA1, STK38, METTL16, TTC39C, TRIM39, GARRE1, LRRN2, RALGPS1, ZNF395, CEP250, PHF8, ZBTB21, IL17RC, RADX, ANKRD34C, ERCC6, NAMPT, GPX5, TAF4B, NCOA5, LRRC34, ZMYND11, SZT2, SNTA1, RGS4, FGF14, RNF2, MEGF8, TSPAN1, TCF12, RABGEF1, AP1M1, NIT1, BEX2, FOXO3, ACTC1, SORBS2, CYYR1, MYO1B, HCAR3, TOMM40L, PPARGC1A, TGFBR3, MLX, NFATC1, DOP1A, GOLT1B, KLRF1, SIAH2, GON4L, IRF8, SNX13, SPON1, SIMC1, TSPYL5, TLK1, USP48, GRTP1, OCIAD1, RTL6, TOR1AIP2, NTNG1, ZBTB11, BNIPL, NKRF, TET3, NT5C1B, ATRNL1, SMTNL2, MAP3K7, JUNB, MDM4, CHEK1, ITGA2, P3H1, MAP3K7CL, PLEKHA6, MYH11, CD38, CYFIP2, ERP27, GABBR2, TERF2IP, SSR3, LMOD3, EFHC2, MSH2, SYNPO2, USP39, PRKRIP1, TAF1C, SLK, SYNE2, TMEM97, JTB, RPL30, DIPK2B, ECE2, CNNM1, IFNGR1, CSRP1, MTNAP1, SIX1, ZNF776, ZNF689, TRAF3IP2, CBY1, MLKL, PTP4A2, TMEM245, AP2A2, ECHDC1, GIT1, RASSF8, B3GNT7, AKR1A1, ZNF3, PDE1A, GEMIN4, OGN, FGD4, TLE1, ATXN7, ZNF471, HACD3, AXDND1, ZMYND19, NUP210, RAB4A, CD151, ATP8B3, TTC38, MFSD11, IRAK2, ADAMTSL1, VRK3, SYT9, GKAP1, COL4A1, GNG2, DNM1, AFTPH, ARNT, ELP2, ADSL, KLHL8, HSD17B12, CMSS1, BCAR3, OGA, OCA2, BBS9, FBXO4, AKAP7, SALL1, CAB39, HEXD, CAT, ANXA13, WNT16, PAX8, COL11A2, AGTRAP, FGFR2, PPP2CB, CD93, BTG1, ATF6, ZSCAN20, SENP6, GALM, N4BP2L1, ZNF507, NCAPG, SLC2A11, SP1, HDIP1, SMARCD3, DDX51, KLHL31, KANSL3, KIAA0825, ADAM8, ATXN7L1, MBOAT7, PLXNB3, LEF1, ARL6, ZNF317, AGA, CCPG1, SCN11A, LRP4, ELOVL4, SGMS1, SUCO, RBKS, DIAPH3, ASH1L, ATXN3L, FAM149B1, FAM107B, CCAR1, BIRC6, TNRC6C, C3orf52, KHDRBS1, TRIP10, MCTP1, CABYR, ANO2, BAG5, SH3BP4, UBXN1, FNIP2, ITSN1, PARP3, ARHGAP17, PARP16, ATF2, THBD, CFAP157, TNC, SAR1B, BICDL1, ADPRM, ANTXR1, IGF2BP2, ABCA5, PRKX, DEDD, NFYC, SLC25A26, PTPRB, FRZB, FMR1, EXT1, OAS2, IDH3A, BPHL, ZNF605, HP1BP3, FBXO25, NFASC, PSMD2, WASF3, PIK3AP1, RLF, SCARB1, DRC9, SLC35E1, ZBTB35, ADGRL2, SLC4A8, ITGB3BP, AGPS, RABIF, EBF3, SERTAD3, KCTD2, TIPRL, CDC42SE2, ELP1, ANKRD37, CCNG2, OSTM1, CEP350, TAF4, PHKA1, ANKS6, SPTBN5, ATP12A, TGOLN2, PLCE1, RAB11FIP1, EED, TRIM29, ABHD14B, GTF2A2, ZC3H13, SEC16B, STMP1, HIKESHI, WBP1L, RNF10, PRDM10, CCDC88A, NDE1, SUPT20H, TGFB2, ARID1A, FAM120A, ZNF638, GUCY1A1, INMT, CHD7, DDI1, NR4A2, ANPEP, SARM1, C5orf24, GPATCH2L, JAZF1, WASL, LILRB3, CERS2, TNKS2, ENPP4, PML, IFNK, RUNX1T1, PDIA3, NUDT13, SCOC, FUCA1, AHR, CDADC1, ATP5MC3, DUSP6, SNX33, CORIN, KLHDC4, PGM1, FIRRM, FEZ2, EML1, CD58, RNF11, HELLS, POLR2G, KLHL29, SORCS3, WDR6, SEZ6, GSS, FRMD4A, RAB6A, MIER3, YY1AP1, KCMF1, L3MBTL1, GTF2E1, MMP28, SLC71A2, KAT6B, MTMR1, SEC11C, DNAJC27, LIAT1, IQUB, SUGT1, DNAAF5, TCF19, DTWD1, MYG1, PDE8B, MAMLD1, TBC1D4, ZIC3, CDC25C, CDS1, RNF170, PHLDB1, ADGRG6, DPY19L3, RAG1, SMCHD1, TPRKB, PDXDC1, CREBL2, MIEF2, TRERF1, ATG10, ARHGDIA, XYLT2, MBTPS2, LRR1, AP5S1, TIGD6, SIN3A, PDCD5, SEPSECS, SOX13, ZYG11B, SLC23A2, DDX17, SMIM11, CACNB2, CYB5D1, RTL5, TCF4, MBNL2, PTPN23, JADE1, ZNF148, MACROD2, ZBTB37, CCDC6, IRF2, C7orf57, SNRPD3, PGGHG, DCBLD1, PRG4, ZNF226, IGF1R, ZNF70, DSEL, RNF17, PARP9, IKZF4, ALDH1A2, CREB3L4, TRAPPC3, LARS2, DIS3, IPO8, GSTM5, ESM1, ZNF385B, MPHOSPH6, CKAP2L, INPP5F, TIAL1, ASB9, BCAT1, SIM2, GLS2, NF2, TNFRSF19, NF1, ASXL3, HYCC1, PCSK5, ANKRD46, TMC8, POGLUT1, CREM, SFT2D3, GNG5, SYNPO, VIM, MAP3K20, CDCP1, RBM23, CSNK1G1, ANKDD1A, DDX46, BIRC3, ELOA, MAP2K1, IFIT5, CCND3, LYST, SPATA33, GALK1, ITFG2, ZNF606, ARFGEF2, COMMD3, NIPA1, PRR16, B3GNT3, PAX4, TMEM62, ARHGAP25, USP22, LRRK1, RSAD2, RBM47, BLCAP, GK, GLUD1, MXRA5, CD244, FZD1, MBD5, SLC14A1, DNMT3B, PLEKHA5, CHIC1, SPRTN, RRP7A, LAS1L, ATG4A, TOMM20, FAM161A, BRD4, FOXP1, PPP3CA, KCTD15, TMOD1, SRSF3, TXNRD1, XYLB, FGL1, CRISPLD2, HOXB9, GLT8D1, NEUROD6, TTC33, SPTLC2, CHPT1, TCF21, TNFRSF10D, ARHGAP20, SPRED1, MTRF1, UBA6, ENDOD1, GNB5, STK32B, ZSCAN2, SNX4, RNF180, AOPEP, GAB2, TENM2, BHMT2, HNRNPD, FBXL7, ORC5, CD55, TSR1, PPP6R3, RRAGB, TPM4, PAIP2, EFCAB11, KIAA1217, ZDHHC23, PIP5K1A, ZNF443, H2AC4, RBFOX2, LTAP1, GDA, MAP1LC3B, PWWP3B, POFUT1, KIR2DL3, MTDH, NCOA1, PAN3, TOM1L1, NUCB2, ELP4, CDKN1B, ANAPC7, USP33, EIF3H, SLC22A14, HDHD2, RAD23B, AMACR, ACRV1, SYN2, CNPY4, VPS13D, CPNE8, PXN, KAT2B, SCP2, TMEM143, TMEM183A, THAP1, BTNL3, SDCCAG8, CDH8, TENT4B, LGALS8, ST6GAL2, PITPNA, DOK7, XDH, KPNA4, ADAMTS1, METAP1, FCHO2, HIBADH, P4HA2, DPP8, NR2E3, VWA3B, EXOC6, PLCH1, OVOL2, ATF3, MYO19, TBC1D17, CHCHD3, TWF1, DIPK2A, GPD1L, PRP4K, GIMAP5, LYPLA1, MARF1, PRPF8, BAZ2A, OLFM1, FAR1, CYTIP, GPR39, TTLL4, TCAF2, EPB41L3, UHRF2, ANKS1B, DOCK2, RHBDF2, ZNF710, ATP9A, LMX1A, UBXN10, WDFY2, LRP10, TBCEL, UBE3B, LITAF, DISC1, SP140L, CASK, TMEM214, WTAP, NUDT2, ARHGAP29, RCOR3, ENPP1, MYLK4, SUMF2, FST, USP32, MLIP, RIPOR3, ZMAT3, CBFA2T2, OXSR1, NCAPH, SLC44A3, GALNT5, VPS26B, BICRAL, FKBP15, CDKN2B, KLF9, ZNF540, SAE1, CFAP47, TBC1D7, MYBBP1A, RBPMS2, GRAMD1A, PRTFDC1, ANKMY2, ARMCX1, ST6GALNAC3, PDE4DIP, TEX261, FGD2, SNRK, SRGAP3, MRC2, SET, ZSCAN26, PMAIP1, ANGPTL1, APC, UBR2, GINS2, PLAC8, EARS2, BLZF1, MRPL22, ZNF407, RGS16, GPRASP3, MFN1, TFPI, ANKRD54, THAP11, IVD, ZNF254, RIF1, RSRC1, SMYD2, RNF121, GRHL1, PPM1D, MYO3B, CNTN4, THNSL2, ACAD8, ADGRF1, CACNA1E, FETUB, USP13, ADAMTS3, MIMS1, PDE11A, KSR1, DNAH1, NKTR, GAREM1, NIPSNAP3A, NFX1, EVA1A, CERT1, ANKRD36B, TVP23B, EYA2, DNAJC21, GREM1, CCBE1, ACTN2, SLC4A4, RELA, MTFR1L, BTAF1, RNF32, POLE3, MGMT, SCLY, PTN, ARHGEF7, GTF2H1, SOX9, EIF1, SYT14, MINAR1, ADIPOR2, MAP3K5, UST, UBR5, KCNC4, DRC8, HTATIP2, MREG, DDX11, NKX2-3, GLP1R, FNDC3B, LRRC8A, PPP2R3A, URB1, RBM27, MYO15A, ESR1, HNRNPA3, CRELD2, SYCP1, FLVCR1, PPM1A, DPF3, SLC30A5, CD40, COL4A3, PHF13, APLN, PIN1, ZNF182, ATP1B2, ECRG4, SLC25A2, ZNF410, MTHFD2, PRKAR2B, TMEM38B, IFT38, TMED3, CTNNBL1, SPATA17, SLC4A7, GLYAT, STC2, NAXD, BCO2, PEX11B, RBM19, AARS2, NAP1L1, RNF213, CD84, PAIP1, MUS81, TTC5, SLC6A14, F9, ZNF276, CTTNBP2NL, RAP2A, ZNF451, RAB23, KIF20B, NDUFAF6, MAPRE1, NBPF10, KIF15, GALNT13, DUOX2, ABCC4, SIRT1, SNX22, EBF1, GMPPA, THRA, PPP1R3F, RFX7, BNC2, DDX52, TMEM60, KATNBL1, PEX19, INO80, ATP8A2, FAM120AOS, FOXP2, RIT1, SKP1, KLHL6, ALDH18A1, ERCC5, TEX9, RASGRF2, GSTT1, ATF7IP2, KLF3, TEX15, WIPF1, PCLO, USP18, MED8, RPL36A, PHF20L1, ZC3HAV1, SEPTIN6, UBE2W, RBM43, BCKDHA, SLC25A15, THSD7B, BCL6B, FRMD4B, ILF3, DACH2, PTCD2, ZBTB10, USP7, TCFL5, HOOK1, NTRK2, PKIG, SKI, UBE2D3, ACSS3, RHOBTB2, TRIM9, TMC1, AKAP17A, COPG1, SLC47A1, PLEKHF2, DST, EPS15L1, RAMAC, PHACTR4, LARGE1, GGCT, NUP205, TBC1D25, SAT1, CCDC78, RAB3GAP1, TBC1D10B, ZNF569, ZFR, TFB2M, TJP1, BASP1, TMEM67, ARG2, ZFP37, RGL1, B4GALT4, ACAA1, SEC62, TXNDC9, INTS8, A2ML1, ZNF678, E2F7, ZNF671, N4BP2L2, MID2, HECTD4, PRUNE2, MORC4, RASSF1
Column: pone.0022508.s007.xls-Tissue_7A-miR-93_tgts_M

Genes (243): RREB1, GREM2, MYLK4, TRPS1, IGSF3, PPIP5K1, TENT5A, MSX1, BAALC, USP22, ZCCHC24, ATG2B, SLC37A3, HDAC8, ZNF189, LRFN1, KDM2A, STK40, CBFA2T2, COL4A3, SMDT1, ARID1A, NEGR1, NCDN, CBL, PRDM10, OGT, CMTM4, USF3, CCDC40, ATP1A4, MAX, USP39, AAK1, CLEC4F, USP28, BRD4, FCHO2, FAM219B, ATP9A, LRATD2, PEX19, CYP2U1, PANK3, BNIP3L, LPGAT1, HIC2, ADAMTSL1, GRPEL2, ZNF395, WWP2, RBM8A, ARHGEF4, EBF1, EML1, DYRK1A, BAZ1B, ELAVL1, ESS2, DSEL, TUT4, MAPRE1, HTRA3, DLG2, PHF6, ARF4, ZNF445, IKZF4, SET, PLCH1, RUNX2, PTP4A2, BAZ2A, PHLDB1, ACVR2B, ZNF287, BAP1, GREM1, NKRF, KLF12, ARHGAP26, HRH1, UBE3A, FOXO3, SAMD8, FAM174B, NLGN4X, CERS2, SLC35B4, SNX27, SPINK5, DSTYK, SOX6, NEO1, TMEM266, MAF, CNOT2, RETREG3, PCLO, PCGF3, ANKS1B, RASSF2, UBE2D3, ZC2HC1C, EEF2K, PLXNA4, SENP5, HK1, RAB39B, TBL1XR1, SLC5A3, NXN, FBXL7, PRPF8, SV2A, KPNA4, HNRNPA3, SCRN1, ST8SIA4, USP37, GTF2I, ATRN, PDE4DIP, KIAA1328, ADIPOR2, RBM14, KLHL2, HPCAL4, MIER3, SEC62, PDPK1, SNX4, CPS1, STK4, PKIG, SHANK2, EPB41, CPD, ASTN1, BMPR1A, TLK1, PLEKHA6, SCMH1, XYLB, AEBP2, TMED10, BTRC, ERP27, KIAA1549L, PRICKLE2, NNAT, DTX3L, MED29, INPP5A, SMAD2, DNMT3B, DCAF8, VGLL3, THSD7B, HSPA12A, NIPBL, MTUS2, USP3, CADM3, TNRC6B, RAD23B, MBNL3, NUFIP2, ZCCHC17, TLK2, ZNF148, SLAIN1, CDC42SE2, SH3PXD2A, DCP1A, RHPN1, RFWD3, CACUL1, OCIAD1, PLXNA2, PDIK1L, ESRP2, DOCK4, HMGCR, RBFOX2, NIPA1, VTA1, PHKA1, BNC2, CASK, CTNND2, SPOCK2, PCBP4, TRIM33, RALGPS1, IKZF2, BMPR1B, GATAD2A, SNX18, SGK3, MAPK6, RNF121, LTBP2, RAP2C, TSC1, FAM107B, VANGL1, CPEB2, ARID4A, TBC1D13, CTTNBP2NL, KCTD2, TCTA, CRCP, KCNMA1, SMTNL2, UBL3, MXD1, PARP10, SRSF6, TM2D2, MIDEAS, CD80, GSE1, MARCKS, MORN4, CALN1, NAA15, IVNS1ABP, GNL3L, PPP6C, MED8, CHD2, CACNB2, NFX1, MTERF4, CD93, NFASC, CPXM2, RBBP6, GATAD2B, CD74, TARDBP
Column: pone.0022508.s007.xls-Tissue_7A-miR-93_targets_TScustom

Paper: PMC3141058 (part 4 of 8)
